Paper: PMC11165785 (part 2 of 4)
Source: Rummagene, which extracts columns of genes from supplementary tables. Genes are given as human symbols even where the study used another organism, and not in the table's order.

Column: 40246_2024_629_MOESM1_ESM.xlsx-Table_S3-Unnamed_1
Genes (1944): A2M, AACS, ABHD12, ABHD16B, ABHD2, ABHD6, ABTB2, ACACA, ACAN, ACBD6, ACE, ACER2, ACKR3, ACKR4, ACOT8, ACSBG1, ACSL4, ACSL5, ACSS3, ACTL10, ACTR5, ACVRL1, ADAM19, ADAM21, ADAM28, ADAMTSL1, ADCK1, ADCK2, ADCY4, ADGRA2, ADGRA3, ADGRB1, ADGRB3, ADGRE5, ADGRF4, ADGRF5, ADGRG1, ADGRG6, ADTRP, AEBP1, AFAP1, AFG2B, AGA, AGPAT3, AHR, AIM2, AJUBA, AK8, AKAP12, AKNA, AKT1, ALCAM, ALK, ALOX5, ALOX5AP, ALOXE3, AMIGO1, AMN, AMPH, ANGEL1, ANGPT1, ANGPT2, ANGPTL2, ANKK1, ANKRD10, ANKRD28, ANKRD46, ANKRD54, ANO6, ANO8, ANPEP, ANTXR1, ANTXR2, ANXA11, ANXA2, ANXA5, ANXA6, ANXA8L1, AOAH, APH1B, APLNR, APMAP, APOB, AQP3, AQP5, ARF4, ARF6, ARFGAP3, ARFIP2, ARHGAP10, ARHGAP15, ARHGAP17, ARHGAP18, ARHGAP21, ARHGAP25, ARHGAP27, ARHGAP28, ARHGAP44, ARHGAP6, ARHGDIB, ARHGEF17, ARHGEF25, ARHGEF37, ARHGEF40, ARHGEF5, ARHGEF6, ARID5A, ARID5B, ARL10, ARL2BP, ARL4D, ARMC2, ARMC9, ARNT2, ARRDC1, ARRDC5, ARSB, ASB6, ASB9, ASCC2, ASCL2, ASPH, ASPN, ASRGL1, ATF2, ATF6B, ATG16L1, ATG2A, ATL3, ATPAF2, AVPI1, AVPR1A, AXL, AZIN2, B9D1, BABAM1, BACE1, BACE2, BAG1, BAG2, BAIAP2, BAIAP2L1, BAIAP3, BANK1, BARX2, BCAP31, BCDIN3D, BCL2L10, BCL2L11, BCL2L13, BCL7A, BEND5, BEST1, BEX2, BFAR, BGN, BHMT, BHMT2, BICC1, BICD2, BICDL1, BICDL2, BIN2, BLOC1S6, BMP1, BMP7, BMX, BNC2, BNIPL, BORCS8-MEF2B, BPIFC, BRD2, BRI3, BST1, BST2, BTBD1, BTBD6, BTLA, BTRC, C1QTNF1, C1QTNF2, C2, C2CD2L, C2CD4B, C3AR1, C5AR1, CA11, CABLES2, CADM4, CADPS2, CAGE1, CALCRL, CALD1, CALHM2, CALN1, CALR, CALU, CAMK1, CAMK1D, CAMK2N1, CAMSAP1, CAMTA1, CANX, CAPN5, CARMIL3, CARNS1, CASKIN1, CASTOR1, CASZ1, CATSPERG, CAVIN1, CAVIN2, CBX4, CBX6, CC2D2A, CCDC102B, CCDC12, CCDC120, CCDC127, CCDC149, CCDC159, CCDC183, CCDC22, CCDC50, CCDC61, CCDC69, CCDC82, CCDC88A, CCHCR1, CCL11, CCL13, CCL18, CCL2, CCL21, CCL23, CCL8, CCNO, CCNY, CCR1, CCR5, CD101, CD109, CD14, CD163, CD163L1, CD164L2, CD180, CD2, CD200, CD209, CD226, CD276, CD28, CD33, CD36, CD37, CD38, CD4, CD40LG, CD48, CD53, CD63, CD69, CD84, CD86, CD9, CD93, CD99, CD99L2, CDC27, CDC42BPG, CDCA4, CDH23, CDHR2, CDHR4, CDK17, CDK2, CDK4, CENPO, CENPT, CEP104, CEP120, CEP170, CEP85L, CERCAM, CERS2, CERS3, CERS4, CFAP126, CFAP36, CFAP69, CFAP73, CFB, CFH, CFI, CGN, CGREF1, CH25H, CHD7, CHI3L1, CHIC2, CHKA, CHMP4A, CHMP4B, CHMP4C, CHN1, CHN2, CHST11, CHST14, CHST7, CHSY1, CHSY3, CIDEA, CIDEB, CIPC, CKS1B, CLC, CLDN5, CLGN, CLIC2, CLIC4, CLIC5, CLIP3, CLMP, CLPX, CLSTN3, CLVS1, CMBL, CMKLR1, CMKLR2, CMSS1, CMTM1, CMTM3, CMTM7, CNGA1, CNKSR3, CNNM4, CNPPD1, CNPY2, CNPY3, CNR1, CNRIP1, CNTNAP1, COASY, COBL, COG4, COL26A1, COLEC12, COLGALT1, COMMD7, COMP, COMTD1, COQ9, COX7A1, CPA3, CPA4, CPD, CPE, CPEB2, CPED1, CPNE2, CPNE8, CPQ, CPT1A, CR1, CRABP2, CRAT, CRB3, CREB3L1, CREB3L2, CREG1, CRIM1, CRISPLD2, CRKL, CRTAC1, CRY1, CRYBG1, CRYBG2, CSF1R, CSF3R, CSGALNACT1, CSMD2, CSPG5, CSRP1, CST6, CTHRC1, CTSA, CTSK, CTSO, CTSS, CTSZ, CUBN, CXCL9, CXCR4, CXXC1, CYB561D1, CYB5R1, CYBRD1, CYGB, CYSTM1, CYTH1, CYTH2, CYTH4, CYTIP, CYYR1, DAAM1, DAAM2, DAB1, DACH1, DAP, DAZAP2, DBN1, DCAF10, DCAF11, DCAF6, DCLK2, DCLK3, DCTPP1, DDAH1, DDAH2, DDOST, DDR1, DDR2, DDX19B, DEAF1, DEK, DENND1C, DENND2C, DENND3, DENND5A, DENND5B, DES, DESI1, DGUOK, DHCR7, DHDDS, DHFR2, DHRS1, DHRS11, DHRS4, DHX16, DIP2B, DIXDC1, DKK1, DKK3, DLC1, DLK2, DLST, DLX3, DLX4, DLX5, DLX6, DMKN, DMTN, DMXL2, DNASE1, DNASE1L2, DNER, DOCK10, DOCK11, DOCK2, DOCK3, DOCK4, DOCK5, DOK4, DOK5, DPP4, DPT, DPY19L1, DPY19L2, DPYSL2, DPYSL3, DRAM1, DSE, DSEL, DSG1, DSG2, DTX3, DTX3L, DUSP16, DUSP2, DUSP28, DUSP7, DUT, DXO, DYNLT2, DYNLT5, DZIP1, EBF1, EBF2, EBF3, EBPL, ECE1, ECHDC2, ECHDC3, ECI2, ECSCR, EDA2R, EDARADD, EDC3, EDF1, EDIL3, EDN1, EDNRA, EDNRB, EEPD1, EFCAB9, EFEMP1, EFEMP2, EFNA3, EFNA5, EGLN3, EGR3, EHF, EID1, EID2B, EIF1AD, EIF2AK2, EIF2AK4, EIF4H, ELMO1, ELMO3, ELOVL2, ELOVL3, ELOVL4, ELOVL5, ELOVL6, ELOVL7, ELP3, EMC9, EMCN, EMILIN1, EMILIN2, EMILIN3, EML2, EML6, EMP1, EMP3, EMX2, ENG, ENOPH1, ENPP1, ENPP2, ENPP4, ENTPD1, EOGT, EPAS1, EPB41L2, EPCAM, EPDR1, EPG5, EPHA1, EPHA10, EPHB3, EPHX3, EPHX4, EPPK1, EPS15L1, EPS8, EPS8L2, EPSTI1, ERBB3, ERG, ERGIC1, ERLN, ERMP1, ESAM, ESD, ESPN, ESRP1, ESRP2, ESS2, ETFDH, ETS1, ETS2, ETV1, ETV6, EVI2A, EVI5L, EVPL, EXO5, EXOC3, EXOC8, EXOSC5, EXOSC9, EXT2, EYA4, EZH2, EZR, F11R, F2R, FA2H, FADS1, FADS2, FADS3, FAIM2, FAM120A, FAM124A, FAM124B, FAM229B, FASN, FAT4, FBN1, FBXL16, FBXL7, FBXO27, FBXO34, FBXO41, FBXO42, FBXO7, FBXW10B, FBXW12, FCHO1, FCHSD2, FCRL2, FDFT1, FDX1, FDXR, FERMT2, FERMT3, FETUB, FEZ2, FGF10, FGF13, FGF2, FGF22, FGF7, FGFR1, FGGY, FHDC1, FHL3, FHL5, FILIP1, FKBP7, FLAD1, FLI1, FMNL1, FMNL3, FMO1, FMO2, FMOD, FN1, FNBP1, FNDC1, FNDC10, FNDC3A, FNDC3B, FNIP1, FOCAD, FOLR2, FOXD4, FOXH1, FOXK2, FOXN1, FOXO4, FOXQ1, FOXRED2, FPGS, FPR1, FPR3, FRMD3, FRMD8, FRMPD1, FRRS1, FRS3, FSTL1, FXYD3, FXYD5, FYB1, FYCO1, FZD10, G0S2, G3BP1, G3BP2, GAB1, GAB3, GALM, GALNT10, GALNT15, GALNT5, GAMT, GATA6, GATB, GBP5, GCGR, GDA, GDE1, GDF11, GDF7, GDPD2, GET4, GFPT1, GFPT2, GFRA2, GGT5, GGT6, GID8, GINS3, GIT2, GLI1, GLIS3, GLRX, GLS, GLT8D1, GLT8D2, GLTP, GM2A, GMEB1, GNA12, GNL1, GNS, GOLGA6L4, GOLIM4, GOLM1, GPC6, GPD2, GPM6B, GPR132, GPR137B, GPR157, GPR173, GPR176, GPR183, GPR65, GPR87, GPRIN3, GPX1, GPX7, GPX8, GRAMD1A, GRAMD1C, GRAMD2A, GRB10, GRB7, GREB1, GRHL1, GRK4, GRK5, GRK6, GSDMA, GSDMC, GSPT2, GSTA4, GUCA2B, GXYLT2, GYPC, GYPE, HABP4, HACD3, HAGH, HAS2, HAVCR2, HCLS1, HCN3, HCST, HDAC9, HDHD3, HDX, HEBP1, HEBP2, HECA, HEG1, HELZ, HEPH, HERC5, HES2, HEXA, HEXB, HEY1, HEY2, HFE, HGF, HHEX, HINFP, HINT3, HIP1, HIP1R, HIVEP1, HLX, HMCN1, HMGA1, HMGB1, HMGB2, HMGB4, HMGCR, HMGN4, HNMT, HNRNPC, HNRNPLL, HOMEZ, HOOK2, HOPX, HOXA7, HOXB3, HOXC11, HOXC13, HPDL, HPS3, HRH2, HRNR, HSD17B11, HSD17B14, HSD17B8, HSDL2, HSPA1A, HSPA1B, HSPA2, HSPB1, HSPD1, HSPG2, HTRA1, HTRA3, HTRA4, HVCN1, HYAL1, HYAL4, ICAM1, ICAM2, IFFO1, IFFO2, IFI35, IFI44, IFI44L, IFIH1, IFIT1, IFIT2, IFIT3, IFIT5, IFITM1, IFITM10, IFITM2, IFITM3, IFT52, IFT57, IGBP1, IGF1, IGFBP4, IGFBP5, IGFBP7, IGFL3, IGFLR1, IKBIP, IKZF1, IKZF3, IL10, IL15, IL17RC, IL17RD, IL17RE, IL1RAPL2, IL32, IL36R, IMPA2, INAVA, INPP1, INPP5J, INPP5K, INTS5, IP6K2, IPO5, IQGAP2, IRAK3, IRF1, IRF6, IRF8, IRX2, IRX5, ISCU, ISLR, ITK, ITM2C, ITPKC, ITSN1, IVD, IZUMO4, JAGN1, JAM2, JAM3, JAZF1, JCAD, JOSD1, JTB, KANK1, KANK2, KAT5, KATNAL1, KATNB1, KBTBD2, KCTD1, KCTD15, KCTD18, KCTD2, KCTD20, KCTD3, KCTD4, KDELR1, KDELR2, KDELR3, KDF1, KDM1A, KDM5B, KDR, KEAP1, KIAA0319, KIAA0319L, KIAA0513, KIAA1217, KIF13B, KIF1B, KIF21A, KIF3B, KIF5C, KIRREL1, KITLG, KLC3, KLF16, KLF4, KLHL13, KLHL25, KLHL38, KLHL4, KLHL5, KLK7, KMT5A, KPNA6, KPRP, KRABD4, KREMEN1, KRT78, KRT80, KRT9, KRTDAP, LAIR1, LAIR2, LAMP1, LAP3, LAPTM5, LARGE2, LASP1, LBH, LCE4A, LCN10, LCP1, LCP2, LDB2, LDHAL6B, LDHB, LDHD, LENEP, LGMN, LHFPL6, LHPP, LHX6, LIF, LIMD2, LIMK2, LIN7A, LIN7B, LINGO1, LITAF, LIX1L, LLGL2, LMCD1, LMNTD2, LMO1, LMO2, LMO7, LMTK2, LONRF3, LOX, LOXL1, LPAR1, LPAR2, LPAR5, LPGAT1, LPIN3, LPL, LPP, LPXN, LRCH3, LRMDA, LRP10, LRRC1, LRRC15, LRRC17, LRRC18, LRRC25, LRRC32, LRRC4C, LRRC61, LRRC66, LRRC70, LRSAM1, LSR, LTB4R, LTB4R2, LTBP2, LUM, LXN, LY86, LY96, LYVE1, LYZ, M6PR, MACC1, MAMLD1, MAP1B, MAP1LC3A, MAP2K2, MAP3K21, MAP3K3, MAP7, MAP9, MAPK4, MAPKAPK3, MARK2, MARK4, MARVELD1, MARVELD2, MAST4, MATR3, MCAT, MCM3, MCOLN1, MCUR1, MDFIC, MECOM, MED19, MED26, MEDAG, MEF2C, MEIG1, MEN1, MEOX1, MEOX2, MERTK, METTL23, MEX3D, MFAP5, MFHAS1, MFSD11, MFSD6, MGP, MGST3, MICALL1, MID2, MIF4GD, MILR1, MINPP1, MKX, MLEC, MMAB, MME, MMP14, MMP19, MMP24, MMRN1, MNDA, MORC2, MORF4L1, MORN3, MOSPD3, MPC2, MPDZ, MPEG1, MPND, MPST, MPV17, MPZL1, MRAS, MRM3, MROH1, MROH6, MRPL11, MRPL16, MRPL34, MRPL43, MRPL49, MRPL9, MSC, MSH6, MSR1, MSRB3, MST1R, MT1A, MT1F, MT2A, MTCL3, MTHFSD, MTMR1, MTMR11, MTMR14, MTRR, MX2, MXI1, MXRA7, MXRA8, MYADM, MYBPHL, MYCT1, MYLIP, MYLK, MYO19, MYO1F, MYO5B, MYOCD, MZB1, N4BP1, N4BP3, NABP2, NAGK, NAP1L1, NASP, NAV2, NBEAL2, NCAM1, NCDN, NCEH1, NCKAP1L, NCOA7, NCS1, NDE1, NDFIP1, NDFIP2, NDNF, NDOR1, NDRG3, NDRG4, NECAB3, NECTIN1, NECTIN3, NECTIN4, NEGR1, NEK6, NELFA, NEXN, NFAM1, NHLRC1, NHS, NHSL1, NHSL2, NID1, NID2, NIPAL1, NKAIN2, NKG7, NLGN2, NME9, NMU, NNMT, NNT, NOD2, NOL12, NOL4L, NOMO2, NOS1, NOXO1, NPAS1, NPHP1, NPL, NPLOC4, NPR1, NREP, NRF1, NRN1, NRP1, NRROS, NRSN2, NRTN, NSFL1C, NSMCE3, NT5DC2, NTN1, NTNG1, NUDT1, NUDT16L1, NUDT17, NUDT4, NUDT6, NUDT8, NUMB, NUP210, NUP93, NXPH4, OCLN, OCM, ODAD2, OFD1, OGN, OLFM1, OLFML1, OLFML2A, OLFML2B, OLFML3, OSBP2, OSBPL11, OSBPL2, OSBPL3, OSCP1, OSGEP, OTUD3, OVOL2, OXCT1, P3H1, P3H3, PAG1, PAK2, PAK4, PAM, PANK1, PANK4, PAOX, PAPOLB, PAPPA2, PAPSS2, PAQR7, PAQR8, PARD6G, PARM1, PATL1, PBX2, PCDH12, PCDH18, PCDH9, PCDHB12, PCDHB7, PCNA, PCNX1, PCOLCE, PCP4L1, PCSK1, PCSK5, PCSK7, PDCD1LG2, PDE4DIP, PDE7A, PDE7B, PDGFA, PDGFC, PDGFRL, PDLIM2, PDLIM3, PDZD7, PDZK1IP1, PDZRN3, PEAK1, PEAR1, PECAM1, PEG10, PELI2, PEX10, PEX11B, PEX14, PEX7, PFN1, PGAP2, PGBD1, PGBD2, PGLYRP3, PGM2L1, PGM5, PHACTR4, PHC1, PHC2, PHF13, PHLPP1, PHTF1, PHYH, PHYHIPL, PICK1, PID1, PIEZO2, PIK3AP1, PILRA, PIM2, PINK1, PITPNM3, PKD2, PKN1, PKP1, PLA1A, PLAGL2, PLB1, PLBD1, PLBD2, PLCL1, PLCL2, PLEK, PLIN2, PLN, PLPBP, PLPP1, PLPP2, PLPP5, PLPP6, PLPPR4, PLSCR1, PLSCR2, PLSCR4, PLVAP, PLXDC1, PLXNC1, PLXND1, PM20D1, PMP22, PMPCA, PMVK, PNPLA1, PNPLA4, PODXL, POFUT2, POMC, POMGNT2, POPDC1, POPDC2, POU3F1, PPCS, PPIB, PPIL4, PPL, PPT1, PQBP1, PRCP, PRDM15, PRDM8, PRDX3, PRDX4, PRELID2, PRELID3A, PRICKLE1, PRICKLE2, PRKD1, PRMT6, PROM2, PROX1, PRR13, PRR16, PRR7, PRRG1, PRRG2, PRRG3, PRRT4, PRRX1, PRTFDC1, PRUNE2, PSD4, PSG7, PSIP1, PSMC3IP, PSORS1C2, PSTK, PTBP2, PTGDR, PTGER4, PTGES, PTGFR, PTGIR, PTGR1, PTK2, PTK6, PTN, PTPDC1, PTRH1, PXDN, PXDNL, PXN, PYCARD, PYGO1, PYM1, QPCTL, RAB11FIP1, RAB3IL1, RAB3IP, RAI14, RALBP1, RALGPS1, RALGPS2, RAMP2, RAMP3, RANBP17, RANGAP1, RAPGEF1, RARRES1, RARRES2, RASA3, RASAL1, RASGRF2, RASGRP1, RASGRP3, RASSF2, RASSF4, RASSF5, RASSF7, RASSF8, RBFA, RBM22, RBM24, RBPMS, RBPMS2, RCAN2, RCCD1, RCSD1, RDH10, RDH16, RECK, RECQL, RECQL5, REEP4, REEP6, RELL1, RELN, REM1, RFTN2, RGCC, RGL1, RGL2, RGS14, RGS16, RGS18, RGS5, RGS7BP, RHBDF2, RHOA, RHOBTB2, RHOBTB3, RHOC, RHOJ, RHOQ, RHOV, RIC1, RILPL2, RIMBP2, RIN2, RIN3, RIOK3, RIPK4, RMND5B, RNASET2, RND2, RNF113A, RNF115, RNF126, RNF130, RNF133, RNF14, RNF167, RNF175, RNF187, RNF208, RNF24, RNF4, RNF44, RNMT, RPN1, RPS26, RPUSD3, RRAGD, RRAS, RRP7A, RSPO3, RTCB, RTKN, RTN4, RTN4R, RTP4, RUFY1, RUNX1, RUNX2, RYR1, RYR3, S100A13, S100A4, S100A6, S1PR1, S1PR2, S1PR5, SAA1, SACS, SALL1, SAMD10, SAMD3, SAMD4A, SAMD9L, SAMHD1, SAR1A, SATB2, SAV1, SCAPER, SCCPDH, SCG2, SCIMP, SCO1, SDC2, SDC3, SDCBP, SDK1, SEC11A, SEC22B, SEC22C, SEC23A, SEC61A1, SECTM1, SELENOM, SELL, SELPLG, SEPHS2, SERF2, SERGEF, SESTD1, SET, SETD6, SFMBT2, SFRP4, SFT2D3, SFTPD, SFXN4, SGIP1, SGK2, SGPL1, SGPP2, SH2B3, SH2D1A, SH2D3A, SH3BP1, SH3BP5, SH3BP5L, SH3GL1, SH3GLB2, SH3PXD2B, SH3RF1, SHC3, SHE, SHISA5, SHOX2, SHROOM4, SIK1, SIRPB2, SIRT1, SIRT3, SIRT5, SKIC2, SKIDA1, SLA, SLAMF1, SLAMF8, SLC33A2, SLC35F6, SLC60A2, SLC61A1, SLFN11, SLFN12, SLFN12L, SLFN5, SLIT1, SLN, SMAD9, SMAGP, SMAP2, SMDT1, SMIM10, SMIM29, SMIM5, SMURF1, SMYD3, SMYD4, SNAI2, SND1, SNN, SNRNP35, SNUPN, SNW1, SNX12, SNX20, SNX21, SNX24, SNX9, SOAT1, SOBP, SOCS2, SOCS5, SOCS7, SORBS2, SORD, SOX21, SOX4, SOX7, SOX9, SP100, SP110, SP140, SP3, SP6, SPACA9, SPARCL1, SPART, SPDYA, SPECC1L, SPI1, SPOP, SPPL2A, SPRR2G, SPRY2, SPRYD4, SPSB2, SREBF2, SRGN, SRP68, SRPK1, SRY, SS18L1, SSBP4, SSC5D, SSH1, SSH2, SSPN, SSTR2, SSU72, SSUH2, ST14, STAB1, STAB2, STAP2, STARD13, STARD3NL, STARD5, STARD8, STAT4, STATH, STEAP1, STK24, STK32B, STK35, STK4, STMN2, STOM, STOX2, STRADB, STRBP, STX2, STX5, STXBP2, SULF1, SUMO3, SUPT16H, SURF2, SUSD4, SUSD5, SV2B, SWAP70, SYNGR1, SYNGR2, SYNJ2BP, SYNPO, SYNPO2, SYT1, SYT11, SYTL1, SYTL2, SYTL4, TACSTD2, TADA2B, TAGAP, TAGLN, TAL1, TBCEL, TBL3, TBX1, TBX15, TBX19, TBX2, TBX4, TBX6, TBXAS1, TCEAL1, TCEAL7, TCEANC, TCF12, TCF4, TCN2, TCP11L2, TCTN3, TEAD2, TEAD3, TEC, TEX2, TEX261, TEX264, TFAP2E, TFEC, TFIP11, TFPI, TGFB1I1, TGM5, THAP11, THBS1, THBS2, THY1, TIAM1, TIAM2, TIE1, TIFA, TIGD5, TIGIT, TIMP1, TIMP2, TINAGL1, TJP3, TLCD1, TLR1, TLR4, TLR6, TLR7, TLR8, TM7SF2, TM7SF3, TMEM106A, TMEM108, TMEM117, TMEM119, TMEM134, TMEM138, TMEM154, TMEM167B, TMEM176A, TMEM176B, TMEM178A, TMEM18, TMEM184A, TMEM186, TMEM187, TMEM203, TMEM204, TMEM208, TMEM216, TMEM218, TMEM238, TMEM253, TMEM263, TMEM39A, TMEM44, TMEM47, TMEM63B, TMEM71, TMEM80, TMEM86A, TMEM88, TMEM9, TMEM91, TMEM98, TMOD4, TMPO, TMSB15B, TMTC1, TNIK, TNNT2, TNS3, TOLLIP, TOM1, TOM1L1, TOP3B, TOX4, TP53AIP1, TP73, TPD52, TPD52L1, TPK1, TPM1, TPM2, TPP1, TPRN, TPST1, TRAF5, TRAM2, TRANK1, TRIB2, TRIM21, TRIM22, TRIM26, TRIM29, TRIM38, TRIM61, TRIM62, TRIM67, TRIM7, TRIM9, TRO, TRUB2, TSACC, TSEN54, TSHZ3, TSPAN11, TSPAN12, TSPAN15, TSPAN18, TSPAN2, TSPAN3, TSPAN4, TSPAN5, TSPAN9, TSPYL1, TSPYL5, TSTD1, TTC21A, TTC39B, TTPAL, TTYH2, TUFT1, TWIST1, TWIST2, TXLNB, TXNDC12, TXNDC15, TXNRD1, TYRO3, TYROBP, TYSND1, UBAC2, UBAP2, UBE2L6, UBE2R2, UBE2Z, UBE3B, UBL7, UBQLN4, UBTD1, UGGT2, ULK1, ULK3, UMPS, UNC13B, UQCC5, UROD, USE1, USP13, USP18, USP46, USP5, USP51, UTP18, VAMP5, VAMP8, VAPB, VASH2, VAT1, VCAM1, VCAN, VCL, VEZF1, VGLL3, VGLL4, VIM, VIPR1, VPS33B, VSIG4, VSTM4, VWA3A, WAS, WASHC1, WDFY1, WDFY2, WDFY4, WDR20, WDR26, WDR31, WDR37, WDR82, WDR83, WDTC1, WFDC5, WNK4, WNT2, WTAP, WWC1, WWOX, XAF1, XCL1, XRN2, YBEY, YBX1, ZBTB10, ZBTB22, ZBTB38, ZBTB43, ZBTB45, ZBTB5, ZBTB7B, ZC3H7A, ZEB1, ZEB2, ZFHX3, ZFP82, ZFTRAF1, ZKSCAN4, ZNF132, ZNF16, ZNF189, ZNF2, ZNF217, ZNF22, ZNF233, ZNF250, ZNF274, ZNF275, ZNF281, ZNF296, ZNF341, ZNF354C, ZNF366, ZNF385A, ZNF385D, ZNF398, ZNF415, ZNF425, ZNF428, ZNF439, ZNF470, ZNF521, ZNF532, ZNF546, ZNF57, ZNF574, ZNF583, ZNF584, ZNF618, ZNF653, ZNF660, ZNF662, ZNF672, ZNF689, ZNF706, ZNF710, ZNF750, ZNF778, ZNF786, ZNF792, ZNF821, ZNF827, ZNF829, ZNF830, ZNF837, ZNF846, ZNF879, ZNRF3, ZP3

Column: 40246_2024_629_MOESM1_ESM.xlsx-Table_S3-Unnamed_2
Genes (515): AADACL2, ABAT, ABT1, ACAA2, ACER1, ACOT1, ADCY10, ADORA2B, ADPRH, ADRA2B, AGR2, AGR3, AHCYL1, AKAP6, ANXA10, ANXA2R, ANXA9, AOC1, APOBR, APOC1, ARHGEF33, ARIH2, ARL16, ARSF, ASAH2, ASB12, ASB15, ASIC1, ASPHD2, ATF4, BABAM2, BCOR, BMP8A, BMP8B, BOLA3, BTF3, BTG4, BUB1, BUD13, CA1, CALML5, CAMK1G, CASS4, CAT, CATSPERE, CBY1, CCDC68, CCDC73, CCDC8, CCL16, CCL24, CCNDBP1, CCNK, CCNL1, CCR2, CCR3, CCR4, CCR6, CD177, CD1B, CD22, CD247, CDC42EP2, CDCA3, CDK14, CIDEC, CKAP5, CLDN24, CLK1, CLNK, CMTM2, CNIH2, CNTD1, COMMD9, COX14, CPA5, CPA6, CPEB1, CPZ, CRIP1, CSF2, CSGALNACT2, CST7, CT55, CX3CR1, CYB5A, CYTH3, DBP, DCTN3, DCXR, DGAT2, DHCR24, DHH, DHRS7B, DHX33, DLL4, DMAC1, DMRT3, DNASE1L3, DNMBP, DRAXIN, DRC10, DSC1, DTHD1, DUSP4, DYDC1, DYNAP, DZANK1, E2F8, EFCAB5, EFNB2, EGR1, EGR2, EHD3, ELF4, ELMOD1, EN1, EOMES, ERC1, ERP27, ESR1, EYA1, EYA2, FAHD2A, FAM120AOS, FBXL20, FBXO16, FBXO25, FBXO39, FEM1A, FERMT1, FGF18, FGF9, FITM2, FLG, FLG2, FLT1, FLT4, FMN2, FMNL2, FOS, FOSB, FRAS1, FRMD5, FST, GALNT14, GAS7, GBP3, GDF3, GEM, GEMIN8, GGCX, GK, GLUD2, GMPR2, GNLY, GPR141, GPR171, GPR39, GSTM1, GSTM3, GTSF1, GYG2, HAL, HAPLN1, HDLBP, HHIP, HHLA2, HK3, HMCES, HMGCL, HNRNPF, HORMAD1, HOXA11, HOXA3, HP, HPGD, HS3ST2, HS3ST6, HSD17B6, HSPA12A, HSPB3, HTATSF1, HUS1B, IDE, IDH3B, IDH3G, IFIT1B, IFT54, IGF2BP3, IGF2R, IL17RB, IL18RAP, IL1RAPL1, IL26, IL37, IL7R, ILKAP, INSR, IQCJ, IRX3, KBTBD4, KDM5D, KERA, KHSRP, KIAA0232, KIAA1549L, KIF26B, KIF27, KL, KLC1, KLF10, KLHL12, KLHL14, KRT23, KRT26, KRT33A, KRT76, KRTAP2-2, KRTAP2-4, KRTAP4-4, KRTAP4-5, KRTAP4-6, KRTAP5-10, KRTAP5-8, KRTAP5-9, KRTAP9-3, KRTAP9-9, LAX1, LCE1A, LCE1B, LCE1C, LCE1E, LCE1F, LCE2A, LCE2B, LCE2C, LCE2D, LCE6A, LDHC, LEPR, LHFPL2, LIMCH1, LINGO4, LIX1, LMNB1, LMO3, LNP1, LOXHD1, LOXL3, LPCAT3, LRRC38, LUZP1, LUZP2, LYG1, LYN, LYPD6, MAP3K7CL, MAP4K4, MARCO, MASP1, MB21D2, MCF2, MCF2L2, MCM5, MECR, MEGF10, METTL22, MFAP3L, MFSD6L, MICA, MICU1, MKNK1, MLKL, MMP13, MRPL37, MRPL58, MRPS11, MSN, MT1H, MT4, MTOR, MTSS1, MTUS2, MYC, MYO10, MYO1D, NAP1L5, NAPSA, NAV1, NCF2, NEIL2, NEURL2, NF2, NFASC, NFKB1, NIPSNAP1, NMNAT2, NOMO1, NOMO3, NOP16, NOTUM, NOVA2, NOX4, NPR3, NPRL2, NPY4R, NRCAM, NSD2, NTS, OAF, OAZ1, OAZ2, OTOA, OTOP1, OTUD1, PARK7, PBK, PCBD1, PCDH20, PCDHB2, PCED1A, PCNX2, PER1, PER3, PET117, PEX19, PFDN5, PI15, PKD1L3, PLEK2, PLEKHG7, PLPP7, PMCH, PODXL2, PON1, POU2F2, PPME1, PRAC1, PRDM6, PRIMA1, PRKRIP1, PSG2, PURG, QDPR, QPRT, RAD21L1, RAG1, RBM8A, RCC2, RDH12, REM2, RGS9, RHEBL1, RHOH, RIBC1, RIBC2, RIMKLB, RIOX1, RLN2, RMND5A, RNF135, RNPEP, ROR2, RPE65, RPGRIP1, RPL22, RPL29, RPL39L, RPL9, RPS16, RPUSD4, RXFP1, S100G, SAE1, SASH3, SCD5, SEMG2, SERP2, SESN3, SFTPA2, SFXN3, SH3BGR, SH3KBP1, SIGLEC10, SIGLEC6, SLC68A1, SLURP1, SMCO3, SMIM18, SMOC1, SNX29, SNX30, SOX2, SPATA19, SPATA2, SPATA45, SPRY3, SRSF12, STC1, STX8, STXBP6, SUV39H1, SYT8, SYTL3, TCEAL4, TCP11, TCTA, TDRD1, TDRKH, TECTA, TEKT5, TEX11, TEX29, TEX38, TFAP2C, TFPI2, THBD, THEM5, THRSP, TIMD4, TINAG, TLR10, TLR2, TM4SF18, TMC5, TMEM123, TMEM169, TMEM185B, TMEM191C, TMEM214, TMEM225B, TMEM254, TMEM35A, TMEM37, TMEM38A, TMEM41A, TMEM42, TMEM45A, TMEM63C, TMEM64, TMIGD3, TMSB15A, TNC, TNIP3, TNN, TNPO3, TOMM20L, TOMM22, TOMM7, TPM3, TPPP3, TPRG1, TPSB2, TRAIP, TRHDE, TRIO, TSPAN1, TTC29, TTC36, TTL, UBE2Q1, UBIAD1, UBL3, UCHL1, UNC5C, UNC93A, UROS, USP39, UTS2, UTS2B, VAMP2, VIP, VNN1, VSIG10, VTCN1, VTI1A, WDR25, WSB1, WWTR1, XCR1, XPR1, XTBD1, YAP1, YPEL2, ZC3H12D, ZFP64, ZIK1, ZKSCAN2, ZNF182, ZNF234, ZNF285, ZNF304, ZNF32, ZNF334, ZNF346, ZNF396, ZNF404, ZNF432, ZNF474, ZNF496, ZNF549, ZNF552, ZNF565, ZNF589, ZNF600, ZNF695, ZNF765, ZNF804A, ZNF805, ZNF839, ZNF841, ZSCAN30, ZSCAN32, ZSCAN4
